Paper: PMC8518180 (part 3 of 4)
Gene lists read by software from the paper's tables and supplementary files (Rummagene). Names were converted to human gene symbols, whatever the organism studied; row order is not kept.

Column: 13059_2021_2508_MOESM6_ESM.xlsx-co-repressed_DEGs-Unnamed_1
Caption: M1 THP-1 cells (Fig. 4a, Additional file 1: Figure S4a). We identified 2944 (QKI5-activated), 29**6**  Additional file 6: Table S5 DEGs results and GO term of PMA, QKI5, QKI5 M1 RNA-seq
Genes (867): PTGES3L, SPDL1, ERP29, PRLR, PAN2, DMRTA2, ATP8B3, PCID2, BCAP29, CERK, FAM107B, PLEKHJ1, SLC27A2, ZBTB12, DHTKD1, BAZ2B, CLYBL, CHD1L, UBE2E3, ATPSCKMT, CXCR2, ZNF823, PIWIL4, NUF2, AGO4, FZD3, ZNF77, MBTD1, FADS1, ATP23, DMRT3, KIF20B, UNC5C, GFI1, CACNA2D3, ZBTB33, C5orf34, CEP44, HIBADH, EEF1AKMT1, CLEC12A, NKX3-2, SKP2, ARHGAP15, ROS1, RAD17, ACYP1, BUB1, LGALS12, GOLGA8M, UBTD2, ERVMER34-1, DEPDC7, ZNF493, STPG1, LRRCC1, SIGLEC6, LRRC17, HEYL, ANK1, ZNF273, FAM43A, TARBP1, TMEM50B, CETN3, BNIP2, DZIP1L, RHEX, UMAD1, HPS4, DRC8, GPA33, HYI, C20orf96, CFAP418, C4orf36, UBE2Q2, ACADM, SOWAHD, CTDSPL2, CCDC66, C5, ZNF675, MS4A4E, EEIG2, GIPR, GGA2, SHH, LAX1, RPS21, MTM1, PLK4, TCHH, ELANE, SRGN, FAM117B, PROCA1, ANKRD18A, BBS2, ZNF302, POU4F2, PMF1, FLRT1, VAMP8, NEU3, GTSF1, BAG2, HP1BP3, ZDHHC11B, ZNF678, DMRT1, CREB3L4, CCNB2, STMN1, RAB37, ZMAT1, PDE7A, COIL, FANCF, PANK1, GMCL1, MXI1, ST3GAL3, NEXMIF, PM20D2, ARHGEF6, RFXAP, ZNF514, MRPL12, THSD7A, COL15A1, PENK, IRAK1BP1, ZNF589, GPCPD1, HMGN5, NAT1, FSTL1, ZNF248, LIN7A, SENP7, MPPE1, SELPLG, ZNF439, DVL2, KCNK10, TASL, SEL1L3, SP9, SPMIP4, CRISPLD1, CEP43, NIPSNAP3A, PCDHB6, TERT, NDC80, ZNF433, BANK1, UBE2T, SLC25A37, NANOS1, AFF2, WNT7B, CBX3, SIGLEC12, ZMYM1, PIGK, PLBD1, GPX7, HMGN1, FOS, TGM5, TTBK2, EDEM1, CCR2, ZDHHC23, TEX15, PPP1R3G, ERI2, MOCOS, THEM6, AGL, HACD1, ESRP1, SLC49A4, LRRC34, MYB, NNT, MLLT10, DGKG, TMEM45A, ALDH6A1, TNN, TCFL5, HYLS1, SRSF5, BRI3BP, HSPBAP1, TTK, UPF3B, HMMR, HES6, TC2N, PDGFD, PPP1R21, CTSG, KANSL1L, KIF14, TMOD1, SPNS3, ACAT2, ZNF606, NUCB2, SUPT20H, PRDM5, NAA40, SCAMP5, CEBPZOS, PXMP4, MVB12B, GOLGA8S, KATNA1, HMGN3, ASPM, B3GNT5, MEIOB, FILIP1L, TRIM68, VLDLR, TCEAL3, TROAP, CCDC169, ANKRD50, PHIP, RPS27L, EHHADH, COX6C, SLC35A1, ZNF521, SCML2, MSL1, DPY19L4, CENPE, ZNF852, DLX6, ARHGEF39, MXD3, MAP2K6, SLC25A42, CTNNAL1, MOXD1, MGST3, TMEM168, S1PR5, ZNF419, GLRB, KLF12, MS4A4A, LMO7, ERMAP, RAB27A, PCDHB5, GOLGA8R, MRPL44, DMAC2L, DOC2A, ZNF429, CREBZF, TMSB15A, FAM216A, ZNF772, CCDC14, ZNF658, ZNF84, TUBE1, MS4A6A, FBXO16, HOXA11, CEP350, KCNQ5, CCDC121, GOLM2, AFF3, WDR91, LDHD, METTL18, CENPC, GABPA, AP1S3, ZNF184, NINJ2, PHGDH, MEST, AIG1, OSBPL1A, ZC4H2, FAM221A, DRC10, RPL9, VWDE, DEF6, FAM13B, ZNF711, ECH1, APOLD1, NUCKS1, AKR7A2, BIK, ZSCAN31, PSRC1, TRIM32, NKX2-4, ACAT1, SIMC1, ASIC1, CMBL, LRIG1, CDC14A, RPL37, ICA1, RPS17, GRIA3, SNX10, OSBPL5, SERPINB8, PROS1, MYO18A, GBE1, TRIM45, TRHDE, RPL36AL, NCAPD2, TCEANC2, ZNF331, CENPA, JCAD, STAU2, SLC25A10, RAC3, MYCBPAP, HOXA13, ZFAND1, IDH1, UBP1, BMI1, C1orf174, TPD52, PDE3B, ALDH7A1, ZNF555, ABLIM2, CHEK2, ARL2, KCND2, CNTRL, HGF, BORA, TDRD7, PREB, ADAT2, SLC25A36, SAMD13, RCHY1, POLG2, RUMY3, ACP6, SPIN3, CNOT8, DET1, ATP2B4, ZNF492, KBTBD7, OGDHL, EPDR1, NHSL2, OSGEPL1, ONECUT2, NEIL3, ACACB, TESMIN, TEC, SERINC2, ATP5PF, PABPN1, PEX2, TBX18, CLMB, WDFY2, NEUROG3, CHN2, KIF18A, NINL, MS4A2, CSGALNACT1, CNTNAP3B, ZNF627, PGR, MAP10, OTULINL, CAT, LPCAT1, SPN, AASS, MUC19, ABHD17B, METTL3, TMEM60, LIN9, COL4A5, TECR, RCAN3, CENPV, NUDT7, PRR13, RUMY4, SRSF2, MND1, ZNF559, NECAB1, ERLIN1, TM7SF2, ALX1, PIGB, DEPTOR, ADGRG6, SLC46A3, POLI, QNG1, PTPRU, SLC26A2, LTK, ZNF670, GOLGA8Q, PGBD2, PAWR, PTPN3, BUB3, FADS2, STXBP5L, P3H4, AKR1B1, SACK1D, CCDC184, SVBP, FOSB, ZNF610, RAB11FIP2, UQCRQ, SCAI, ORC2, WNT3, ADGRG5, RET, ZNF799, VPS13A, NT5DC3, SERPINF1, PADI2, CSPP1, HMGB2, SMC4, ZKSCAN3, MTERF2, ARHGAP33, CDCA3, GAS6, SNX24, EGLN1, C18orf54, MMAB, TMEM258, CNFN, ZMYM3, WNT6, FOXD4, KIT, PECR, MMACHC, DNAJC22, ZNF253, RAB44, ARHGAP11B, PRDM6, PTPRN2, GRAMD1B, SAXO6, CCDC15, RBM4B, IGFBP7, SPIN4, SLC2A14, CDA, MPO, SENP6, SEPTIN6, SLC1A1, HMGN2, BEX1, ABHD15, DAB2IP, COL9A3, PTPN22, DACH1, CENPT, MEIOC, RASGRP2, DDAH1, FBXO43, ESYT3, ANKMY2, ZFR, DNAH8, ZNF124, RNF175, TSC22D3, SYCP2L, CDC7, CKS1B, ZNF420, ALDH1L2, LY75, CSMD3, ELMOD2, USP6, GOLGA8N, RAB4A, OFD1, TMEM106C, AFF1, CCNB1, SLC25A1, HNF4G, LNX2, ZDHHC2, TTLL1, UGT3A2, P2RY2, TOP2B, CDC14B, TIFA, ACCS, ANXA2R, STING1, H2AZ2, SULT2B1, TOP2A, HHLA2, CEP57L1, DSC2, B3GNT2, ADGRA3, DEFB1, LZTFL1, GOLPH3L, OCLN, LRIF1, FMO5, RHOBTB1, LSS, PPIC, MED30, BAIAP2L1, SIRPB1, FASTKD1, HLTF, SATB1, NSMCE3, PBX1, PLCG2, KCNN2, IRX3, C5orf63, SOCS2, RAD1, CPVL, SLC40A1, PLSCR4, SDHAF4, RTKN2, METAP1D, KIF17, COPG2, CEP152, EMB, CNTN1, PELI2, PON2, FLT3, PKP2, OCRL, CGREF1, SGO2, KBTBD11, CLSTN2, PRSS12, EPOR, TTC7A, CTSV, ZNF738, DSG2, SERPINI2, CRABP1, DZANK1, C21orf58, IRF2BP2, ACKR2, CYB5R5, PLD4, NYNRIN, LYST, FCHSD2, CKAP2, ZFP62, BRD3, ZNF117, CARHSP1, SPEF2, DEPDC1, DNAAF10, PRTN3, ATL3, DYNC2H1, WDR49, GLDC, RBM12B, GOLGA8O, KIF20A, ZFP82, GPR160, BUB1B, CD302, TADA1, DENND4A, KATNBL1, TCF23, TRAPPC6A, ZBED8, MRE11, MT3, PAFAH1B3, PNPLA3, GOLGA8K, H3-3A, NRG4, GSTM3, TAF9, DNMT3B, CENPH, UPK3A, SDK1, KRT33A, RNASE2, RGS18, TBC1D5, PIGBOS1, ZNF443, LYPD6, ANKRD55, UHRF1, DNAJC5B, FZD2, ERH, PTCD3, TMEM144, LSM7, CEACAM6, KIZ, ZNF322, TRPC5OS, RNF207, PHKA1, BCL2, GLO1, NCALD, MLC1, DBR1, A4GALT, GPSM2, MRPL16, ZNF33B, TUBD1, IL1RAP, ZBTB44, RAD21, PMS1, DPY19L2, NUDT16L1, RPLP2, TUT4, NCAM2, CNTNAP3, PLB1, RBL2, SCCPDH, ITPKA, USH1C, NXF3, WDFY1, NUDT12, COA5, PRRG4, SLC22A15, CCDC125, ZNF550, RHBDL1, CACNB1, LANCL1, ZNF518A, ALDH5A1, TMEM116, GPM6B, ZNF528, ITPR1, SAP30L, KCNK5, KLHL13, PHF7, MIF4GD, DLX5, MAP3K1, CAMKV, DUT, SERPINB2, BCKDHB, SREK1IP1, CCN1, IRF8, MTARC2, NEK2, MBLAC2, FDXR, NADK2, DPP4, INTU, SYNPO2, AK6, CSF3R, PARVG, GABRE, MTERF1, DEPDC1B, PPA2, WDR70, F13A1, ZNF441, CFAP20, PDCD4, NMNAT3, COMMD3, MS4A3, TET1, DSC3, TGM4, SERPINB10, RCCD1, AZU1, CA13, LAMP5, ABHD18, NIPSNAP3B, FBXO34, MPP2, MTMR1, PHF6, NFYB, ZFP36L2, PLA2R1, PHF10, ZMYND11, RNASEH2B, NAALADL2, MARCHF3, CDADC1, ABHD14B, CDC25C, PCYOX1, PIF1, PEX7, CMTM4, GSE1, UNC80, TRIQK, SESN3, IFTAP, CBX8, NEURL1B, SRGAP3, PLAC8, ZNF701, PARP8, SMIM8, CHST14, ECT2, CD84, DLGAP5, CCL28, PRR11, MPC2, IFT80, MYCBP, CAMP, NXT2, SKIDA1, BSPRY, COQ10A, TASP1, ARID2, NUDT11, PRKCQ, NKD2, ST3GAL4, B3GNT7, CLDN18, SYPL1, CGGBP1, CENPF, ARMCX5, NSMCE4A, MT1G, SLAIN1, TMA7, KNL1, MIS18BP1, NUSAP1, THBS4, NKTR, EBF3, ZNF114, PTGR3, DHRS9, EPHB1, BMP8B, SLC25A35, METTL14, ABCA7, SEMA3G, HSD17B8, PGM1, SLPI, ZNF22, SLC16A14, EME1, OSR2, ARMCX4, SLC6A11, STAR, FAABTP, PNN, IRX5, USP33, PDE7B, SEMA4D, ARHGAP19, SLIT1, TYMS, ARGLU1, CAV1, MSRB3, LCLAT1, CEP70, DNAI3, RNF24, MYEF2, RPS27, SSH3, SLC2A9, GLCCI1

Column: 13059_2021_2508_MOESM3_ESM.xlsx-THP-1_RBP_TF-gene_name
Caption: cell lines K562 (chronic myelogenous leukemia) and THP-1 (acute monocytic leukemia), as well as HEK29**3**  Additional file 3: Table S2 Sub-nuclear distribution of RBPs and TFs in 3 cell lines (THP-1, K562, 293T)
Genes (248): TFAP4, FUBP3, UPF1, OTX1, SUPT6H, SNRPB2, SRP54, SRSF4, XPO5, G3BP1, AGO2, SUGP2, RBM22, ZC3H4, SRSF3, SLTM, LARP4, CREB1, NOP9, G3BP2, CSDE1, CPSF7, RBM34, AGO1, ZFR, SSB, SAMD1, ANKHD1, SNRPN, ALYREF, KHSRP, ZC3HAV1, SART3, SRSF9, RBM12, NUCLEOLIN, SPEN, LARP1, U2SURP, SAMHD1, SRRM1, U2AF1, RBM15B, LARP4B, SNRPG, SYNCRIP, RBM28, HNRNPDL, QKI, SRSF5, TOE1, KIN, CSTF2, FUS, HNRNPD, SNRPB, FMR1, ZBTB33, HNRNPA0, DNAJC17, SF3B4, RBM3, RBM33, FOXK1, PDCD11, DDX19B, HNRNPH2, HNRNPF, HNRNPU, SF3B6, RFX1, CEBPG, SNRPD3, EIF2S1, TRA2B, ELF2, SAFB2, IGF2BP2, TRMT1L, ELAVL1, FXR2, YTHDF1, YBX1, EIF4B, SRRT, CMTR1, NIFK, SNRPA, RBM26, PCBP2, LSM2, EIF2D, TAF15, SFPQ, KHDRBS1, RBM19, EIF4A3, PTBP3, PARP14, TFCP2, LEMD3, SETD1A, PTBP1, SF3A1, NUP42, CUX1, RBM8A, PSPC1, SRSF1, RBM14, RBM12B, SRP14, SCAF8, INPPL1, ZC3H13, ZC3H14, PABPN1, CIRBP, HNRNPA2B1, PABPC3, MAFG, CENPB, HELZ, FLI1, YBX3, ZC3H15, RUNX1, SNRPD2, ZNF384, LSM4, RBM27, SAMD9, SRBD1, NR2C2, DHX8, SRSF6, HNRNPR, SF1, RBM39, TIAL1, CTCF, RBM4, SUGP1, PUM3, HNRNPH3, RBMX, IRF8, ZC3H7A, RPS3, RBM4B, YY1, NCBP2, ADAR, TRA2A, HNRNPL, POLR2G, RUNX2, MEF2D, MCM3AP, AKAP1, CSTF2T, PRR3, PNO1, RBMXL1, YTHDC2, CHERP, PRPF3, U2AF2, LSM6, LARP7, MGA, SNRPE, MCTS1, L3MBTL3, NONO, NUDT21, HTATSF1, SLIRP, LSM3, HNRNPA3, NELFE, TRMT2A, PNPT1, MATR3, CEBPA, NXF1, RFX5, RBM6, EIF4H, TAF1, ZBTB7A, RBPJ, IGHMBP2, MARF1, RBM17, ZNF281, CELF1, RRP7A, SNRNP70, SCML2, GAPDH, HNRNPM, NIP7, KLF16, SNRPD1, KRR1, JUND, DHX9, FUBP1, PCBP1, RBM5, ZC3H11A, PPP1R10, PHC3, SMARCA5, SPI1, PABPC1, ZNF638, DKC1, CCAR1, CEBPD, HNRNPC, JUNB, SCAF4, MAX, HNRNPH1, SUPV3L1, EIF3B, SRRM2, PARN, TARDBP, SFSWAP, RREB1, SRP68, POLDIP3, POU2F1, SP1, NOL8, SAFB, RBM25, HDLBP, TMEM63A, HNRNPK, SNRPC, SREK1, NFIC, EIF3G, STIM1

Column: 13059_2021_2508_MOESM3_ESM.xlsx-K562_RBP_TF-gene_name
Genes (223): TARDBP, MCM3AP, SYNCRIP, SNRPB, DHX8, EIF3B, FUBP3, YTHDF3, SRSF9, LARP1, SNRPD3, EIF2S1, RBM8A, SART3, YTHDC1, SAMD1, SF3A1, CSTF2T, HNRNPK, DHX9, SRRM2, ZNF638, SRSF5, STIM1, NCBP2, HTATSF1, SLIRP, HNRNPD, RBM3, POLDIP3, RBM14, RBM27, ZFR, SAFB2, CHERP, CELF2, GRSF1, NIFK, NELFE, ZC3H18, ANKRD17, IGF2BP3, HNRNPH1, LSM3, HELZ, MAX, PUF60, HNRNPA0, RBM12B, U2AF1, SRRM1, CPSF6, HNRNPF, HNRNPH2, SRSF7, NUCLEOLIN, LSM2, HNRNPA2B1, SRSF3, FXR2, HNRNPL, SUPV3L1, TRA2B, PUM1, QKI, TFCP2, HNRNPA1, SRSF10, LIN28B, ALYREF, SREK1, PCBP1, RBM4B, RBM6, ZC3H11A, RBMX, LARP7, MBNL1, RBFOX2, EIF4H, KHSRP, SF3B6, RALY, HNRNPC, ELAVL1, EWSR1, PRR3, RBM25, LEMD3, RBM39, ZC3H15, MATR3, SUPT6H, AGO2, YTHDF2, SLTM, CPSF7, U2SURP, CELF1, SRP54, FUBP1, TIAL1, SUGP1, GAPDH, ZC3H7A, SAFB, SRSF6, SFPQ, RBM15, PABPC4, NUP42, SRRT, RAVER1, HNRNPH3, YTHDF1, HNRNPA3, SNRPD1, SCAF4, SUGP2, ADAR, HDLBP, ZC3H4, SRSF2, SNRNP70, NFYC, SCAF8, PTBP3, GATA1, RBM10, CCAR1, NUDT21, ELF1, PPP1R10, IGF2BP2, RBM26, MSI2, TRA2A, CSTF2, RBM22, SP1, HNRNPM, G3BP2, HNRNPAB, PCBP2, CTCF, EIF3G, SRP68, CPSF4, HMBOX1, KHDRBS1, EIF4A3, FMR1, TOE1, DNAJC17, CIRBP, RBM17, RBM28, RBMXL1, LARP4B, PABPN1, SRSF4, PNPT1, RFX1, TAF15, HNRNPU, RNPS1, ATF1, DAZAP1, HNRNPDL, PNO1, SNRPA, ZC3HAV1, PTBP1, SNRPN, PDCD11, SNRPD2, INPPL1, SNRPB2, ACIN1, PRPF3, G3BP1, POU2F1, YBX1, TRMT1L, AKAP1, LARP4, SF1, SETD1A, UPF1, SPEN, SMARCA5, RPS3, PSPC1, EIF4B, SNRPE, PABPC1, SRSF11, HIC2, ZC3H14, ZC3H13, SRSF1, SSB, FXR1, FUS, NXF1, IGF2BP1, RBM12, RBM4, HNRNPR, NONO, YBX3, SMARCA1, HNRNPLL, PUM2, CUX1, DKC1, CREB1, SF3B4, CSDE1, TIA1, U2AF2, RBM42, RBM33

Column: 13059_2021_2508_MOESM3_ESM.xlsx-293T_RBP_TF-gene_name
Genes (224): ELAVL1, SNRPD3, DHX9, NUP42, FUBP1, RRP7A, RBM15, DHX57, ZC3H13, ZC3H4, HNRNPDL, RAVER1, ZFR, CPSF4, TP53, SLIRP, HNRNPH2, U2SURP, SP1, RPS3, RALY, CPSF6, EIF4B, ALYREF, RBM34, SAFB2, U2AF2, SRP54, SMARCA1, DKC1, SUPV3L1, FXR2, RBM25, YTHDF3, RBM42, PNO1, ANKRD17, LARP4B, EIF2S1, PPFIA1, TOE1, SUPT6H, POU2F1, CSDE1, SF3B4, LSM3, HNRNPR, NUCLEOLIN, FMR1, U2AF1, PRPF3, PABPC1, SCAF8, EIF4A3, RBM4, GAPDH, RBM28, G3BP1, KHDRBS3, RBM12B, SRRM1, CCAR1, HNRNPU, TRA2B, RBM27, RBM22, FOXK2, ZNF346, PCBP1, HNRNPC, SUGP2, RFX1, PCBP2, RBM17, RBM14, TRA2A, HDLBP, HTATSF1, SRSF5, SRRT, LARP1, UPF3B, DAZAP1, HNRNPH1, TARDBP, SRSF8, ZC3HAV1, IGF2BP3, ELAVL2, GRSF1, FUBP3, RBM8A, ADAR, PABPN1, ZC3H14, SPEN, MSI1, RNPS1, SYNCRIP, TIA1, TAF15, PPP1R10, ZC3H18, ZC3H7A, RBFOX2, SRP68, RBM4B, CIRBP, SRSF2, HNRNPA0, RBM39, SFPQ, RBMX, HNRNPA2B1, CUX1, HNRNPM, SSB, SCAF4, EIF3G, PDCD11, PTBP1, SF1, LARP4, ZC3H11A, SRSF11, PUF60, MYEF2, RBM33, UPF1, HNRNPK, ZNF638, EWSR1, PBX1, KRR1, QKI, CSTF2T, PABPC4, SNRPB, PUM1, RBMXL1, SRSF9, SAFB, IGF2BP2, YY1, ZC3H15, PBX2, HNRNPD, RBM19, MATR3, FXR1, CELF1, SNRPD1, AKAP1, RBM3, SNRNP70, CSTF2, YTHDF2, HNRNPLL, RBMX2, PNPT1, HELZ, NOP9, DNAJC17, IGF2BP1, CHERP, SRSF4, YTHDC1, HNRNPL, SRRM2, KHDRBS1, TFCP2, MCM3AP, PTBP2, PSPC1, HNRNPH3, SFSWAP, RBM10, EIF2D, PTBP3, KHSRP, POLDIP3, NONO, HNRNPA3, SRSF7, YBX1, LEMD3, SRSF3, EIF4H, ATF1, G3BP2, SRSF1, NUDT21, SF3B6, HNRNPF, ZNF24, SMARCA5, SNRPA, SRSF6, PUM2, SNRPD2, HNRNPAB, SART3, SREK1, SNRPB2, EIF3B, SF3A1, SRSF10, NIFK, ACIN1, DHX8, TIAL1, FUS, HNRNPA1, SETD1A, MBNL1, SNRPC, NXF1, PUM3, RBM26, ZNF768, CREB1, CPSF7, YTHDC2, YBX3

Column: 13059_2021_2508_MOESM3_ESM.xlsx-RBPs_classification-gene_name
Genes (132): CEBPD, PTBP2, CEBPG, NR2C2, MYEF2, CENPB, CREB1, HNRNPA3, U2AF1, ZNF346, SCML2, TMEM63A, GATA1, TARDBP, PHC3, SETD1A, SRBD1, TIAL1, SF3B4, MATR3, NFYC, FUBP1, DHX8, SMARCA5, TRMT1L, SUGP2, AKAP1, FUBP3, RBMX, RBM8A, QKI, SPEN, NOP9, RAVER1, ZC3HAV1, HMBOX1, SAFB, RBM19, KRR1, RBM26, KHDRBS3, LSM2, RREB1, CSTF2T, PDCD11, CPSF7, SCAF4, NUP42, CUX1, MEF2D, ZBTB7A, POLR2G, LEMD3, ZNF281, MAFG, KLF16, PPP1R10, KHSRP, HNRNPH1, RBM15B, ELF2, OTX1, L3MBTL3, PTBP1, POLDIP3, KIN, PABPN1, RBMXL1, CSTF2, CMTR1, JUND, FLI1, HNRNPA2B1, GAPDH, ELF1, RFX1, CPSF6, IRF8, SNRPE, SAFB2, HNRNPH2, RBM27, NIP7, ZNF384, ADAR, HNRNPL, HNRNPM, TFCP2, RBPJ, NUDT21, ZC3H11A, ZBTB33, MGA, CELF1, KHDRBS1, PUM3, CEBPA, ZNF638, LIN28B, SUPV3L1, TFAP4, HNRNPH3, RBM22, HIC2, HNRNPC, FOXK1, NOL8, RBM14, TAF1, SLIRP, JUNB, SPI1, RUNX1, DHX9, HNRNPR, DNAJC17, SFPQ, SUPT6H, RFX5, SP1, RBM28, CELF2, PCBP1, RBM4, RUNX2, RRP7A, NFIC, ELAVL1, PTBP3, PNPT1, RBM34, ALYREF

Column: 13059_2021_2508_MOESM8_ESM.xlsx-QKI5_motif_nearby_TF_motif-Supplementary_Table_S7_QKI5_motif_nearby_TF_motif_and_QKI5_co-IP_mass_spectrometry_MS_data_Related_to_Figure_6c_6d; 13059_2021_2508_MOESM8_ESM.xlsx-QKI5_motif_nearby_TF_motif-Unnamed_4
Caption: hormone receptor alpha (THA) (Fig. 6c, Additional file 1: Figure S6c and Additional file **8**)  Additional file 8: Table S7 QKI5 motif nearby TF motif and QKI5 co-IP mass spectrometry (MS) data
Genes (96): RORC, CLOCK, CEBPD, KLF5, ARNT, EPAS1, PAX5, KLF8, SMAD4, ISL1, FOSB, ZNF121, ASCL1, SALL4, ATF6, ESR1, TFAP4, TFAP2C, BACH1, E2F4, NR1I2, ZFX, TEAD1, EGR2, SREBF2, SMAD2, CEBPB, FOS, ESRRB, ESR2, TP73, SP4, TBX21, JUND, E2F3, FOSL2, MAFF, NFKB2, TFAP2B, MBD2, WT1, NR5A1, NR2F2, ZNF257, THRB, PATZ1, RORA, SP3, TFDP1, RUNX1, PAX6, JUNB, SMAD3, MITF, ZIC1, E2F7, ZBTB17, ZNF554, NR1H3, E2F6, NR2C1, CEBPE, RUNX3, BACH2, ZNF449, CEBPA, TBX3, EGR1, TAF1, ZNF324, RARA, KLF6, JUN, GRHL2, ATF3, E2F1, AHR, NFKB1, ZNF18, ZNF322, RELB, CRX, ZNF667, ZNF770, NR6A1, RXRA, ZNF341, DLX3, ZNF263, HIF1A, ZNF467, THRA, IKZF1, TFE3, KLF3, ZSCAN22

Column: 13059_2021_2508_MOESM8_ESM.xlsx-QKI5_co-IP_MS_data-gene_name
Caption: hormone receptor alpha (THA) (Fig. 6c, Additional file 1: Figure S6c and Additional file **8**)  Additional file 8: Table S7 QKI5 motif nearby TF motif and QKI5 co-IP mass spectrometry (MS) data
Genes (349): HNRNPDL, KRT14, SNRPD1, HP1BP3, TSLIG3A, SAFB, RBMXL1, PRPF19, RPS25, SRPK2, HNRNPC, RPL24, RBM39, ALB, MRPL54, RPS7, RPL9, DAP3, RPS6, SATB1, KRT16, TOP1, CSTF1, RPL7, SRSF11, H1-3, GRWD1, PRKDC, FARSB, DHX30, TRIM28, YBX1, RFC5, ILF3, TF, DDX39B, PSIP1, LRPPRC, G3BP2, PRPF8, RPS13, SERPINB12, PRKRA, GOLGB1, SRSF7, DDX50, B3GALT6, HNRNPH2, RBM12B, TMPO, LMNA, RPS23, IQGAP1, HSPD1, RPS8, CTBP1, SNRPD3, RTRAF, CYC1, HSPA8, MIOS, SAFB2, RPS12, SF3B1, SRPRB, CPSF2, NOP56, EEF1G, RPLP0, BUB3, CAPRIN1, MSN, FIP1L1, SLC25A6, HNRNPA2B1, SRP14, STRBP, SATB2, NHP2, MRPS28, CSTF3, DDX18, SLC25A1, DNM1L, MNDA, CPSF7, NCOA5, APOBEC3D, PARP1, SNRNP70, KRT2, HNRNPR, SQOR, GOLGA2, RPL27A, MRPS27, RFC4, NCBP1, QKI, RPL11, RBM6, PRPF6, HNRNPU, TRA2B, PRPF40A, TRA2A, CTSG, PABPC1, RPS3A, XRN2, CBLL1, WDR82, SLC25A22, ADAR, MRPS31, SRSF9, SUN2, ELAVL1, LARP1, RPL23, MTREX, WTAP, FRG1, FMR1, FUBP3, CCAR2, PCBP1, GTPBP4, RUVBL2, ILF2, XRCC6, SMAP2, RPL14, KIF2A, RPS15A, PRDX1, SF3A1, KRT10, ACIN1, TOE1, ZC3HAV1, MAGOHB, VAPA, UQCRC2, SYNCRIP, VRK3, RPL29, TASOR, RBM14, MCCC2, YLPM1, EFTUD2, CPSF3, SPI1, BCKDHB, KHDRBS1, RPL10, HCLS1, SRSF10, U2SURP, RPL13, KRT1, HRG, SLC25A3, TFAM, RBBP4, RTCB, RPL8, SF1, RPS20, LACTB, MRPS2, PTCD3, RPL30, SYNE3, GNL3, RBM15, TOMM20, SNRPD2, RFC2, THOC5, BCLAF1, KIFC1, THRAP3, RBM25, ACTR3, ERH, SSBP1, RPL10A, TOX4, RPLP2, H1-10, KRT17, SNRPB2, PDS5A, MRPS22, GTF2I, RPL35, HNRNPA1, MRPL11, RPL19, RPL18A, GSN, PNKP, RBMX, UBTF, RPS5, RPL34, GORAB, LRRC59, HNRNPF, GLYR1, SRSF3, ZNF638, PSPC1, C3, RIOX1, UTP18, BCKDK, SFPQ, DDX23, SART1, TFCP2, SEC63, LARP4B, EXOSC10, MRPS9, SRSF6, MRPS23, U2AF2, SERBP1, DNAJA3, ACTB, EWSR1, KRT78, AP2A1, RPL15, KRT6A, PHGDH, RPS16, RBM34, CLINT1, LIG3, EIF4A3, RPL7A, SLTM, RPL27, RPL4, PUF60, THOC6, MT-CO2, RPL3, RPS2, KIF2C, RPL21, RPS14, BAZ1A, DBT, RPS3, RALY, PRKAR2A, RPS11, AP2B1, SRSF5, TOP2B, H1-5, SNRPA1, RPS4X, PLEC, BCAS2, MRPS14, ATP5F1C, NUCLEOLIN, C1orf35, IK, TOP2A, TRIP12, MCCC1, DDX3Y, RPS28, DRG1, HNRNPK, DDX1, KIF5B, SLC25A5, SF3B2, HADHB, LBR, RSL1D1, ZNF326, RPL36, RPL6, CHTOP, SRRM2, RPL26, SPOUT1, FBLL1, MTPAP, HNRNPD, RPL38, MRPS16, PRPF3, PTBP1, NUDT21, NONO, EXOSC5, PCBP2, THOC2, SMC1A, RPL12, CDKN2AIP, PABPN1, PICALM, LMNB1, PPP1CA, RPL35A, GAR1, PPP1CB, HNRNPL, FXR1, SEC13, DHX9, MAGEB2, SF3B6, SYMPK, CMAS, RPS18, TARDBP, FABP5, PABPC4, CDC5L, RPS26, PGAM5, HNRNPA3, ERLIN2, CPSF1, KPRP, SNRPB, RUVBL1, S100A7, HSPA9, PTBP3, KRT18, KRT6B, WBP11, PURA, RPF2, CDC73, H2BC11

Column: 13059_2021_2508_MOESM2_ESM.xlsx-RBP_library_544-Supplementary_Table_S1_RBP_TFs_library_and_hematopoiesis-related_RBPs_Related_to_Figure_S1c_and_Figure_2a
Caption: carried out. To address this, we extracted nuclei from the human hematopoietic cell lines K56**2**  Additional file 2: Table S1 RBP&TFs library and hematopoiesis-related RBPs
Genes (529): MYEF2, LARP4B, HNRNPF, RC3H1, SRP68, ACO1, EPHA4, FMR1, EPHA5, SRSF9, MAP3K20, LARP7, SCML1, NONO, ESRP1, CELF2, ACIN1, DDX53, SAMD15, LIN28A, DAZ2, SGMS1, LRSAM1, FUBP3, SAMD4B, BICC1, KAZN, NIFK, RBM18, PTBP2, RBMY1F, TIPARP, LSM7, RBMY1A1, PHAX, THUMPD3, FUBP1, DHX8, LSM5, EIF2D, ZC3H14, RBM14, RBMY1B, SRRM1, RBMY1D, TAF15, RBM17, RO60, CNKSR1, CASKIN1, U2AF2, EPHB3, CASKIN2, PPIL4, SRSF12, SLTM, EIF4A3, LSM10, A1CF, ZGPAT, TDRD10, DAZAP1, DHX57, ANKHD1, RBM42, SCAF4, HNRNPA2B1, SCMH1, CPEB3, XPO5, ALYREF, CIRBP, LSM11, RBM23, POLR2G, PPARGC1B, SFPQ, DUS3L, SRP14, PARP14, ENOX2, PCBP2, IGF2BP2, ZC3H4, HNRNPM, RPS3, ELAVL1, HNRNPC, RBM12, RBM22, EPHA7, ZC3H13, TNRC6C, RBMX2, SHANK1, CPEB1, HNRNPAB, PPFIA4, CPSF6, SUGP1, MBNL3, LCP2, SRP19, L3MBTL3, LSM2, RBM3, PPFIBP1, RCAN2, CMTR1, SFMBT1, YTHDF2, PABPN1, CELF3, YTHDC2, NIP7, ESRP2, MBNL1, TIAL1, ZNF346, CCAR1, ELAVL3, SCML4, RBM5, RNF113B, ASZ1, SRSF5, SCAF8, DNAJC17, CPEB4, ZC3H18, IGHMBP2, CELF6, CPSF4L, SYNJ2, ZC3H7B, EPHA1, RNASEL, PAN3, RBFOX3, FUS, HNRNPLL, PUF60, SPEN, MSI1, PNO1, PABPC1L2A, THUMPD1, RDM1, MEX3C, RBM28, SAMSN1, ZFP36L2, ZC3H3, SCML2, SRSF7, RBMXL2, EPHA6, SETD1A, ZNF74, TNKS2, SAFB, SRRM2, SART3, ANKHD1-EIF4EBP3, AGO2, SLBP, ARAP1, TP63, TTC14, PCBP1, ZNF638, MCTS1, SAFB2, TOE1, RBM20, NOP9, IFIH1, SREK1, GAPDH, SRSF6, MBNL2, TRMT44, LARP4, STIM1, LENG9, MKRN2, ZCCHC14, DAZ4, DHX9, EPHB1, ZC3H12C, KIN, ANKS1A, SHANK3, RBMS3, SRSF2, SUPT6H, ZCRB1, LEMD3, TRNAU1AP, RBMXL1, EIF3G, PDCD11, EIF3B, RBM47, PABPC3, RBM15, SASH1, RFTN1, U2AF1, SRSF4, TRA2B, DHX58, TRMT1L, PPP1R9A, ZC3H15, KHDRBS2, HNRNPA0, EWSR1, CNKSR3, RBM44, SAMD13, EPHA2, NXF1, NELFE, RIGI, SAMD4A, HNRNPR, RBM4B, PABPC1L, IREB2, GTF3A, NOVA2, NUFIP1, ENOX1, NCBP2, STIM2, AKAP1, CELF1, NSUN6, LIN28B, SNRPB, RBMX, SHANK2, SAMD9L, PUM2, SAMD11, L3MBTL4, RBMY1E, USH1G, UPF1, HNRNPH1, YBX2, PUM1, RBM43, CLASRP, DDX19B, SRSF8, CPEB2, PABPC4, DPPA5, NOL8, PABPC5, TUT1, HNRNPA3, U2SURP, PCBP4, PSPC1, LSM1, ELAVL2, PPP1R10, PRPF3, CSDC2, RBM38, SYNJ1, NOVA1, MKRN1, RBMS2, RBM11, GAREM2, LSM3, U2AF1L4, ZC3H11A, HNRNPCL1, MEX3A, RRP7A, ZNF239, RBFOX1, SRSF11, MOV10L1, PPFIA2, PARN, RBFOX2, ZC3H12B, SARM1, MTHFSD, HNRNPU, PPARGC1A, NCBP2L, LARP1, SNRPC, CSDE1, RBM24, SFSWAP, ZC3H8, TNRC6A, YTHDF3, HNRNPK, RBM26, RBM27, AGO1, KHDRBS1, RNF113A, PAPSS2, ZC3H7A, ZFR, RBM12B, SNRPD3, RBM45, PPFIBP2, HTATSF1, RBM34, SNRPD1, RALYL, UNKL, KHDRBS3, HNRNPH2, CSTF2, POLDIP3, DND1, SNRNP70, PRR3, RBM7, CHERP, QKI, PHC2, SRP54, DAZ3, EPHA3, HNRNPA1L2, GRSF1, RAVER1, ZCCHC17, RBMY1J, UHMK1, SAMHD1, FXR1, ZC3H6, NUCLEOLIN, HDLBP, G3BP2, SFMBT2, EPHB6, PABPC4L, ZFR2, SYNCRIP, ZC3H12A, RBM25, TARDBP, SAMD12, RBM46, EPHB2, SLIRP, SAMD8, HNRNPH3, SAMD1, SETD1B, ZRSR2, YBX1, CARHSP1, IGF2BP3, EIF2S1, RBM41, RBM39, TRA2A, NUP42, ANKRD17, EPHA10, TNKS, UPF3B, RBM6, PCBP3, SRBD1, GAREM1, TRMT1, DAZ1, LARP1B, ANKS3, RBMXL3, CNOT4, CPSF7, SNRNP35, SNRPA, DDX43, SAMD14, RBM4, KRR1, EIF4B, PPFIA3, ZFP36L1, RBM10, MARF1, TDRKH, TP73, TLR2, SRSF1, ZC3H10, PARP10, PHC3, ALKBH8, HELZ, PIWIL1, G3BP1, ANKS6, PHC1, DGKQ, RBM8A, ARAP3, SF3B4, MKRN3, SNRPD2, FXR2, L3MBTL1, MCM3AP, SNRPG, SNRPE, APTX, WDSUB1, LSM4, DLC1, TMEM63A, PARP12, ERI1, HNRNPD, MSI2, ZC3HAV1L, CPSF4, PAPSS1, LARP6, ZC3H12D, SASH3, PPRC1, SRSF3, PPFIA1, PABPN1L, ZRANB2, INPPL1, PNPT1, SAMD9, CNKSR2, SAMD10, PUM3, PABPC1, CELF5, YTHDC1, DAZL, ADAR, PPIE, BOLL, EPHA8, RAVER2, BFAR, MATR3, RC3H2, DGKH, CELF4, ANKS1B, F2, EPHB4, SNRPN, SRSF10, HNRNPDL, REXO5, KIF24, RBPMS, MEX3B, LSM6, UNK, SEC23IP, RBM15B, SAMD5, RBMS1, IGF2BP1, DDHD2, SF3B6, SF1, SAMD3, STARD13, SRRT, SSB, YBX3, ZFP36, MEX3D, RNPC3, RALY, TIA1, ANKS4B, RBM33, RBPMS2, YTHDF1, NAA38, SF3A1, ARAP2, TEP1, HNRNPA1, SUPV3L1, SNRPB2, OAS1, DGKD, ASCC1, PABPC1L2B, NUDT21, PTBP1, ZC3HAV1, SAMD7, HNRNPL, CSTF2T, RBM19, KHSRP, SNRPF, TRMT2A, THUMPD2, ELAVL4, EIF4H, PTBP3, RNPS1, SUGP2, ZMAT5, DKC1

Column: 13059_2021_2508_MOESM2_ESM.xlsx-TF_library_612-gene_name
Caption: carried out. To address this, we extracted nuclei from the human hematopoietic cell lines K56**2**  Additional file 2: Table S1 RBP&TFs library and hematopoiesis-related RBPs
Genes (561): IRF4, SOX21, HOXB2, PKNOX2, ZBTB48, TBX20, INSM1, BHLHA15, ZFX, HNF4G, SP8, IRF3, KLF6, NFYA, MNX1, ZBTB7C, PAX7, STAT6, HAND1, TFAP2C, OVOL2, MYBL1, TFDP1, ZNF384, ZNF582, ZNF136, DBP, SOX4, TWIST1, ATF4, BHLHE22, GATA3, TBX15, TCF7, DLX6, ZBED1, NFIA, TEAD1, ZNF281, TAF1, TEF, GATA4, EGR1, NFKB1, MAZ, POU2F1, ZNF410, FOXD2, BSX, POU4F3, EBF1, POU1F1, E2F3, MYC, ASCL2, ID4, POU4F1, CTCFL, ISL1, MEF2D, HLF, NKX2-2, PATZ1, FOXB1, FOS, VSX1, RUNX2, KLF5, HEY1, KLF12, PAX3, CRX, ELF5, ESRRB, VENTX, SOX9, MLXIPL, ZNF341, MTF1, KLF1, TFAP2A, LHX6, NKX2-8, FEV, LEF1, MEOX1, TBX1, ZNF146, ZNF24, STAT5B, PITX3, ZNF490, ZNF329, MITF, JUND, ZNF816, HSF1, LHX2, NANOG, STAT2, FOXP3, POU3F3, ZNF322, ZSCAN4, ELF3, ZSCAN31, USF1, GABPA, ZBTB17, HINFP, UNCX, SNAI2, PTF1A, TBX3, NKX6-1, GFI1B, SMAD2, HOXC12, LYL1, ZIC1, ELK4, PBX2, FOXD1, SMARCA5, MSC, MAF, GRHL1, ZNF41, NFE2, STAT5A, GSC, LMX1A, NEUROG2, ETV1, MEIS1, NFE2L2, MYNN, TFCP2, ESR2, NKX3-1, FLI1, CREB1, ZNF449, FOSL2, TEAD4, ZFP28, NFYC, VDR, BATF, MEOX2, HOXB13, NKX2-3, GSC2, CEBPA, HEY2, PITX1, CREB3, MEF2B, JUNB, HNF1B, EGR3, BHLHE40, SALL4, ZNF264, PRDM14, ZNF354A, GATA6, ZNF418, OTX2, RAX, CEBPD, HIC2, POU4F2, OTX1, FOXO6, TBP, SRY, ZFP42, NR4A1, MSX2, HSF2, HIF1A, ZBTB18, NR3C1, STAT4, ZNF85, NKX3-2, REST, NR2C2, GATA5, ZBTB33, SPDEF, ZNF740, MXI1, OSR2, FEZF1, HOXB3, SPIB, MEF2C, ZNF140, ZNF350, ZNF549, RXRA, PKNOX1, NEUROD1, TEAD3, TP53, RELA, RORA, HSF4, EGR2, NFATC3, TEAD2, ZBTB14, ZNF586, FOXF2, NR2F2, REL, ZNF708, ZNF547, TBX21, MGA, HOXA2, RFX1, HOXD11, FOXH1, PAX1, TFEB, ETV3, ZNF667, ZNF250, ETV4, RXRB, CDX2, GLIS1, MYF6, BACH1, HES7, SOX17, ETV7, SOX13, BCL11A, ZNF320, XBP1, HOXC10, BHLHE23, LBX2, NFYB, DLX5, NKX2-1, ZFP82, ZNF335, FOXK2, FOXC2, PBX1, ZNF282, RARA, ASCL1, HESX1, CENPB, KLF13, WT1, SOX3, RAX2, NOTO, CUX1, JDP2, TFAP2B, POU3F1, HOXA9, IRF7, ZFP64, MYOD1, VEZF1, MEIS2, ZNF121, GRHL2, FOXM1, SMAD3, SOX8, PAX9, PRDM6, POU5F1B, ESR1, DDIT3, HOXD12, E2F1, ERG, FOXK1, TCF4, TBX2, SP4, RELB, FOSB, FOXI1, ONECUT3, SHOX, MLX, NR2F1, ZNF467, GMEB2, SP1, FIGLA, ELF4, GLIS2, CEBPB, GBX1, MEIS3, STAT1, FOXL1, ATF3, KLF3, PBX3, ZNF274, ZIM3, BACH2, ZNF263, ZNF143, MYOG, MSX1, MAFG, NKX6-2, SP3, CREB3L1, ONECUT2, VSX2, GLI2, GLIS3, HES5, DMRT3, ETV2, ALX3, PGR, KLF4, SIX2, SCRT1, ZNF324, TBR1, THAP1, KLF16, PRRX1, BATF3, HOXD13, FOXA2, STAT3, ZNF554, LMX1B, SOX15, ZBTB6, POU3F4, HOXA13, PRDM1, TCF12, NFIL3, ZNF8, ZNF18, RORB, MYB, PHOX2A, VAX1, E2F2, ISL2, RARG, PAX6, FOXC1, BARX1, KLF9, TFAP4, ZNF502, HOXA10, ETV5, RUNX3, PPARA, NR5A1, YY2, KLF14, RUNX1, ZNF214, IRF8, CTCF, JUN, GATA2, IRF1, ZNF76, MEF2A, ZNF770, NHLH1, HOXC13, EVX2, ATF1, EPAS1, ATF7, HNF4A, NEUROD2, NFAT5, HMBOX1, EMX1, NR5A2, POU6F2, ZIC4, ELK3, RFX4, SMARCA1, E2F6, POU6F1, CDX1, SPI1, MZF1, GCM2, GLI1, ZNF134, FOXG1, EVX1, MAFK, SPIC, SREBF2, EOMES, CLOCK, SOX10, ZNF257, E2F8, EN2, POU2F2, PAX5, ZBTB7B, ETS1, CEBPG, GSX2, ZNF394, AR, FOXO3, ZNF354C, SMAD4, TFEC, LHX9, SIX1, EHF, PDX1, BCL6B, TGIF1, FOXO1, NFIB, POU3F2, SP2, TAL1, IRF5, BHLHE41, NFATC1, ZNF768, GBX2, FOXA1, HOXC9, ETS2, OLIG2, TBXT, GCM1, MNT, MAFB, MAX, NFKB2, ESX1, NFIC, HNF1A, MAFF, TFE3, IRF9, ZNF563, RBPJ, FOXP2, CEBPE, PAX4, RORC, FOXD3, RHOXF1, ESRRA, ZIC2, IRF2, RFX3, EN1, ZNF331, FOXP1, ELK1, TCF7L2, KLF15, NKX2-5, SREBF1, E2F4, EMX2, ZKSCAN1, MIXL1, TBX5, NR1H3, TP73, SCRT2, TBX19, E2F7, RFX5, BCL6, DMRT1, ZEB1, GSX1, EGR4, PLAG1, TBX4, TP63, ZNF317, PROP1, ATF2, DUX4, YY1, ZNF260, MYCN, OLIG3, ERF, TCF7L1, TGIF2, ZSCAN22, DUXA, RREB1, ISX, PPARG, GATA1, SOX2, ZNF382, ZNF528, NFIX, FOSL1, ONECUT1, MYBL2, SRF, HOXB4, ARNT, ELF2, HOXC11, PROX1, LBX1, NR3C2, RXRG, ELF1, POU5F1, ETV6, TCF3, VAX2, ZNF436, NR1D1, FOXO4, OLIG1, FOXA3, RFX2, BMAL1, NRF1, THAP11, ZBTB7A, NRL, ZNF680, NR1H4, USF2, CUX2, BARHL2, ATOH1, ZIC3

Column: 13059_2021_2508_MOESM2_ESM.xlsx-hematopoiesis-related_RBPs-gene_names
Caption: carried out. To address this, we extracted nuclei from the human hematopoietic cell lines K56**2**  Additional file 2: Table S1 RBP&TFs library and hematopoiesis-related RBPs
Genes (71): METTL14, RC3H1, EIF2AK2, DDX3X, MSI2, ZFP36L1, KHSRP, PUM2, ACIN1, L3MBTL3, CSDE1, SRRT, PABPC4, SART3, AGO2, FUS, EIF4E, HNRNPK, SETD1A, MKRN2, IREB2, RBM15, RBM38, TIPARP, LIN28B, ZFP36, RPS3, DDX21, NUCLEOLIN, MBNL1, RPS14, LIN28A, RPL22, CPEB4, ZFP36L2, THOC5, IGF2BP3, HNRNPA1, XPO1, DPPA5, YTHDF2, DICER1, DKC1, SF3B1, PUM1, ADAR, QKI, HNRNPA0, SBDS, RBFOX2, LARP1, NUDT21, TNRC6C, PCBP1, SYNCRIP, U2AF1, TNRC6A, PRPF8, DROSHA, UPF2, SSB, HNRNPD, RC3H2, CNOT4, METTL3, GRSF1, AGO1, PTBP3, RBM47, ELAVL1, SRSF2

Column: 13059_2021_2508_MOESM7_ESM.xlsx-transcriptionally_activated-gene_name; 13059_2021_2508_MOESM7_ESM.xlsx-transcriptionally_activated-gene_id
Caption: vitro monocytic differentiation system (Fig. 5e, Additional file 1: Figure S5b and Additional file **7**)  Additional file 7: Table S6 QKI5 transcriptionally regulated genes
Genes (309): DUSP8, ITGA1, ANKDD1A, EIF2AK2, ARHGEF10L, CYTH1, ZNF462, SLC9A9, ATP6V0A1, EPHB2, FAM76A, MAP3K12, FMNL2, FGD4, LYSMD2, TMTC2, CSF1, SGK1, SETBP1, STX11, CLPTM1, MERTK, CAPN2, TLE3, HRH1, TET3, ARID5B, DOCK4, CXCL2, IL17RA, TDO2, ISG20, HK1, TTC39C, TRAF1, IFI16, RPS6KA2, CRISPLD2, MAML2, SH3TC1, ME1, P4HA2, TBC1D17, SLC7A8, AANAT, RIGI, SLC67A1, PCSK6, EFHD2, FAT2, HMOX1, SLC43A3, GALNT18, SLC16A3, RAPGEF1, SLC41A2, NINJ1, PTK2, SNX8, TOM1, AFDN, SPOCK1, SH3BP5, RSAD2, ABCC3, NRP2, BEND3, LPP, GPR68, CMTR1, CORO1C, CADM1, LMNA, CACNA1A, STK32C, CLIP4, CPPED1, CCL20, ZCCHC2, FABP4, TCF7L2, TNFRSF11A, SAMD9, MYO1E, FGR, ATG7, PHACTR2, RBM47, KDM7A, RORB, ASS1, INA, CRACD, NFE2L2, MYH11, PRKCH, FMNL3, ARHGDIA, WARS1, CHST11, NHSL1, BIN1, GALM, OSBPL3, MAP3K5, PLEKHM1, STAT6, ZNF366, GPAT3, AP3B2, HOOK3, RAB8B, PAX5, FCRL6, MSR1, CYP19A1, STAT1, ASAP2, IRS1, LPAR6, TRIB2, DPYSL2, STARD10, CLIP2, SLC8A1, ELOVL7, CNDP2, RASSF3, RIN3, KLHL5, DPYD, ALDOA, PIP5K1C, ANTXR2, ITGAM, FNDC3B, HTR7, CD163, RRAS, EEPD1, MITF, BRI3, NPRL3, LRRC8A, PANX1, POU2F2, CCDC88C, ARHGAP10, ALDH1A2, BICD1, DHRSX, PLXNA1, RASGRP1, AMPD3, TRIM69, PHF11, HS6ST1, SASH1, GNA12, CRIM1, ST3GAL1, PLPPR2, SLC6A6, SIPA1L1, DSE, COL6A1, UST, PID1, MYEOV, FAM20C, THBS1, WWC2, IL16, TEAD1, RTN1, GPR35, RGL1, MAP1S, RAPGEF2, MTSS1, SQOR, AIM2, RAB31, SERPINE2, RCN1, LPXN, MYH9, ARHGEF3, ATP10A, SBF1, FNIP2, COL6A2, ADAM28, RPTOR, CYP1B1, ST3GAL5, PLAUR, NKAIN1, HIPK2, ARHGAP26, AMBRA1, PELI1, ADGRE2, ARAP1, ATP2B1, MED15, MED25, HIVEP3, IL1R1, PRR16, MAN1C1, SULF2, PHLPP2, CD82, ZMIZ1, ACSL1, ENOX1, PPFIA2, SGTB, AHR, DCUN1D3, PTPRG, CYTIP, LHFPL2, PPARGC1B, RAP2B, MAP1B, CD101, TPRG1, DPP9, MAP2K2, CYFIP1, PSAP, PITPNC1, SYT3, RBM19, FUCA1, RRBP1, UPP1, ENAH, SRC, LCP1, NCOA7, DDX60, FCRLA, DNHD1, MYDGF, RFTN1, KMO, TNFRSF9, CBLN3, CDH23, STX12, ROR2, TTC7B, PLBD2, CMTM3, VPS18, ANXA2, ARFGEF3, AMDHD2, ACSL4, CALN1, SLC31A1, MAP3K3, FARP1, ALOX5AP, PTPN6, MYO9B, AHRR, PAPSS1, PML, FRMD4A, ZFHX2, RASGEF1B, MYOF, ABHD12, RRP12, TIPE3, CAPZB, SHISA5, PAQR5, OTOF, EBI3, FKBP15, IL1R2, ADAMTS14, RCAN1, SNX25, SGIP1, IRF2, HPCAL1, GUCY1A2, FHL2, NFATC1, GCNT1, ARHGAP22, SNTB2, PTPA, SIL1, NRG1, PCNX1, SLC26A11, AKAP13, NACC1, RUBCN, REC8, IQGAP2, DAPK2
